Paper: PMC4510475
Gene lists read by software from the paper's tables and supplementary files (Rummagene). Names were converted to human gene symbols, whatever the organism studied; row order is not kept.

Column: pone.0133587.s002.xlsx-Genes_affected_by_sex-Gene_Symbol
Caption: were significant after correction for multiple testing. A list of DEG is available in **S1 File**  Details of effects of sex, DKK1 and the interaction on gene expression.(XLSX)  Click here for additional data file
Genes (573): AARSD1 ABCB6 ABCB7 ABCB8 ACBD5 ACOT9 ACSL4 ADA ADAR ADO AGO4 AK2 AKAP8 AKT1S1 ALAS2 ALDH5A1 ALG6 AMDHD2 ANKRD46 ANP32A ANP32E AP1G2 AP1S2 APEX2 APOA1 APOO APOOL ARAF ARFGAP1 ARFGEF1 ARHGAP1 ARID4A ARMC10 ARPP19 ASL ATAD1 ATF3 ATF7IP ATF7IP2 ATG7 ATP11C ATP2B1 ATP6AP1 ATP6AP2 ATP7A ATRN ATRX B3GNT2 B3GNT3 BCAP31 BCL3 BCOR BEX2 BEX3 BIN2 BLM BMP4 BNIP3 BRD8 BRD9 BRWD3 CALML5 CAMSAP1 CAMSAP3 CAND2 CCDC126 CCDC18 CCDC22 CCDC61 CCDC88A CCL1 CCNB3 CD38 CD47 CD48 CDC25C CDC26 CDK16 CDK4 CENPI CEP72 CETN2 CHMP6 CLCN5 CLDN11 CLINT1 CLN3 CLU CLYBL CNR2 CNTRL CORO6 COTL1 COX18 CPNE2 CPSF2 CRAMP1 CRTC1 CRYBG3 CSDE1 CSNK1A1 CSTF2 CT47B1 CTNNB1 CUL4B CUTC CWF19L2 CYTH2 DAPK1 DARS2 DBN1 DCAF10 DCAF11 DCAF8 DDI2 DDX17 DDX3X DDX3Y DDX41 DDX46 DENND10 DEPDC5 DGCR8 DKC1 DMD DMTF1 DNAJA3 DNAJB1 DNAJB12 DNAJC14 DNAJC21 DNAJC24 DNAJC25 DNAL4 DOCK7 DSP DUOXA2 DYNLT3 EBPL EED EEF1G EFCAB11 EFCAB7 EGLN3 EIF1AX EIF1AY EIF2S3 EIF3CL ELF2 ELF4 ELK1 EPC1 EPS15L1 ERGIC1 ERI3 ESF1 EXO5 FABP3 FAM114A2 FAM149B1 FAM162A FAM168A FAM199X FAM3A FAM50A FARSA FAT1 FAXC FBXL12 FBXL19 FBXO22 FHIP1B FHL3 FMR1NB FOXO4 FOXRED1 FSCN1 FSD1L FTSJ1 FUCA1 FUNDC2 G3BP1 GART GDI1 GDPD2 GEMIN8 GFER GGA1 GIMAP1 GIPC1 GIT2 GK GLRX5 GLTP GNAS GNL3L GOLM2 GOT1 GPALPP1 GPKOW GRIPAP1 GRP GRSF1 GSC GSTCD GTF2F2 GTF3C3 GTF3C5 H2BC21 HCCS HCFC1 HDAC6 HDAC8 HELLS HIC1 HMGB2 HMGB3 HNRNPDL HNRNPUL2 HOXB9 HPRT1 HSD17B10 HUWE1 IARS1 IDH3G IFT46 IFT57 IGBP1 IL10RB IL13RA1 IL2RG IMPACT ING5 INPP5D IQGAP1 ITLN2 JADE1 KCNK5 KCTD1 KCTD20 KDM5C KDM6A KIAA0319L KIAA1143 KIF4A KIFC1 KLHL15 KLK5 L1CAM LAGE3 LAMP2 LARP1B LAS1L LDOC1 LHFPL4 LIN7C LLGL2 LTBP1 MAGED1 MAGT1 MANEAL MAP1LC3A MAP3K20 MAP3K3 MAP7D3 MARCHF4 MARVELD2 MBNL3 MBTPS2 MCM6 MCTS1 MDM2 MED12 MED14 MED18 MED26 METTL18 MICU2 MMGT1 MOB3B MORF4L2 MOSPD1 MPP1 MRE11 MRPL10 MRPL2 MRPL22 MRPL28 MRPL38 MRPL58 MSL3 MSN MTERF1 MTFMT MTMR9 MUC21 MYL6B NDN NDUFB11 NELFE NHLRC2 NOB1 NOL3 NONO NPBWR1 NPTN NRBP1 NSDHL NUCLEOLIN NUDC NUDT17 NUDT9 NUP160 NUP205 OBI1 OCRL ODC1 OFD1 OGFR OGT ORC5 OTUD5 PABIR2 PAN3 PAQR4 PC PCSK1N PDHA1 PDK3 PDZD11 PENK PEPD PEX11G PGK1 PGP PGRMC1 PHF10 PHLDA2 PIGA PIN4 PITX2 PLP2 PLPP5 PMS2 PNN PODXL POGK POLA1 POLR2K POMK PORCN PPIG PPIL4 PPOX PPP1R13L PPTC7 PQBP1 PRDX4 PRKAA1 PRKAR2A PRKX PSMD10 PSMD11 PSMD2 PSME1 PSPC1 PTAR1 PTGFRN PTRH2 PUS3 RAB28 RAB8A RAB9A RAD18 RALBP1 RAP2A RARS1 RASD1 RASL10B RBBP7 RBM3 RBM39 RBM48 RBMS1 RBP4 RBPJ RCC1L RELB RENBP RFC2 RGS20 RIMS3 RNASE1 RNF113A RNF126 RNF8 RNFT1 RP2 RPL10 RPL13 RPL13A RPL18A RPL36A RPL39 RPS18 RPS6KA1 RPS6KA3 RRP36 RSAD1 RUFY1 RUVBL1 RYBP SAFB2 SANBR SAP30BP SAR1B SCN2A SEC23B SEC61A1 SENP6 SERINC2 SERPINA5 SETD3 SETD6 SF3B2 SFPQ SFXN4 SGTA SH3D19 SHOC2 SINHCAF SIRAL2 SIRT1 SKA2 SLC25A11 SLC25A5 SLC26A2 SLC27A4 SLC31A1 SLC35A2 SLC35C1 SLC37A3 SLC38A11 SLC43A2 SLC4A1AP SLC66A1 SLC66A3 SLC6A8 SLC7A7 SLC9A6 SLMAP SMC1A SMG5 SMURF2 SND1 SNX12 SNX4 SNX6 SOAT1 SON SORD SPATA2 SPC24 SPG11 SPNS1 SPTAN1 SRD5A1 SRGAP2 SRSF6 SSBP1 SSR4 ST13 STAG2 STMN1 STRN STXBP5 SVIP SYAP1 SYNDIG1L TAB1 TAF1 TAF11 TASP1 TATDN3 TBC1D17 TBC1D8B TCEAL8 TCEAL9 TCF15 TENT2 TERF1 TFE3 TGM2 THAP11 THOC2 TIMM17B TIMM8A TIMP1 TMEM135 TMEM141 TMEM164 TMEM234 TMEM43 TMEM59L TMEM65 TMSB4X TMX4 TNFRSF10A TNFRSF12A TONSL TP63 TRA2A TRMT1 TRMT13 TRMT1L TSPAN6 TSR2 TXLNG TYW5 UBA1 UBA5 UBAC2 UBE2D1 UBE2J2 UBQLN2 UBXN1 UBXN10 ULK4 UPF3B UPRT USP11 USP33 USP47 USP9X UTP15 UTRN UTY VBP1 VMA21 VPS36 VPS41 WASHC1 WDR13 WDR36 WDR44 WDR45 WDR74 WDR91 WLS XBP1 XIAP XPNPEP2 YWHAZ ZAP70 ZBTB5 ZC3H11A ZC3H14 ZC3HC1 ZCCHC7 ZDHHC17 ZDHHC9 ZFP90 ZFR ZMAT5 ZMYM3 ZNF274 ZNF280C ZNF394 ZNF462 ZNF583 ZNF740 ZNF75D ZNF829

Column: pone.0133587.s002.xlsx-Genes_affected_by_DKK1-Gene_Symbol
Genes (329): AARSD1 ABCD3 ABI1 ACSL3 ACSL6 ACTR10 ACTR1A ADD3 AK2 AK4 AKAP11 ALKBH1 AMH ANKMY2 ANKRD13B APOBEC3B APOO AQP3 ARHGAP10 ARID4B ARMC1 ARPP19 ASIP ATP13A1 ATP6AP1 ATP6V0D1 ATP6V1B2 ATXN2 AVPI1 B9D1 BAG3 BCL9 BDP1 BECN1 BICDL1 BLOC1S3 BMP4 BRD3 BTG2 C1D C1RL CARHSP1 CBFB CCDC66 CCDC85B CCNT2 CHKB CHMP6 CLCN3 CNR2 CORO6 CRAT CRYGD CRYZL1 CSNK1A1 CSRP1 CSTF2 CUL5 DALRD3 DCTN1 DCUN1D3 DDX19B DDX39B DENND4A DGCR8 DHCR7 DIAPH3 DIS3L DLX6 DPPA2 DYM EFHD2 EHMT1 EIF3H EIPR1 ELF2 ELMOD2 ELOA EPC1 EPS8L2 ETFBKMT ETNK1 EXOC3 FADS2 FAM174A FAM180B FAM199X FAM76B FARSA FASTKD2 FBXL15 FBXO25 FBXO8 FCER1G FCHO2 FFAR1 FGFR2 FIZ1 FKBP11 FLT3 FNIP2 FXYD2 FYCO1 GADD45GIP1 GALNT10 GJB4 GLRX GNG12 GNPDA2 GOLM2 GOSR2 GSC GSTM1 HACE1 HAGHL HASPIN HAUS6 HNRNPK HOOK1 HOXB9 HS3ST5 HTR4 HYAL2 HYOU1 IFI35 IGF2BP1 ILF2 IMP4 INCENP INTS7 ISY1 ITCH ITFG2 ITLN2 JMJD4 JUP KCTD7 KDM1A KDM3A KDM6B KIAA1549 KIF3B KLC1 KLF2 KLHDC3 KRT6C LAMB1 LRCH4 LRR1 LRRC57 LSM7 LY6G5B M6PR MARVELD1 MBIP MECP2 MED20 MED26 METTL13 METTL3 MIEF1 MIER3 MORC3 MOV10 MPG MRI1 MRRF MSTO1 MTIF3 MTMR9 NAXE NDFIP2 NDUFV3 NEFH NEIL3 NES NFKBIL1 NHSL3 NIT1 NKAIN1 NMB NOL11 NPEPPS NRTN NUBPL NUDT8 NUP93 OCIAD1 ONECUT3 OXCT1 PACRGL PAK4 PAN2 PAXIP1 PC PDK2 PDPN PEX11G PHKG2 PIM3 PLAGL1 PLEKHA3 PLPP5 PPP1R15A PPP1R15B PPP2R5D PRDM4 PRKAG2 PRKAR1A PRPF19 PSMD11 PSTPIP2 PTAR1 PTOV1 PTPRS RAB20 RAB3IL1 RAC3 RALA RALGAPA1 RALGAPA2 RAPGEF5 RASL10B RASSF2 RECQL4 RETREG2 RFC4 RFLNA RHBDF1 RHOD RHOG RTN2 RXFP4 RYBP S100A2 SACK1D SAP18 SAXO1 SCAPER SDHAF2 SDS SEC22B SEC24D SELENOI SENP8 SF3B5 SGPP1 SH3BGRL2 SIX2 SLC16A3 SLC22A17 SLC25A17 SLC25A42 SLC25A6 SLC2A4RG SLC30A5 SLC35A4 SLC35B2 SLC38A9 SLC39A7 SLC66A3 SLC9A9 SMTNL1 SMTNL2 SNIP1 SORD SRC SRD5A3 STAG1 SUN2 SUPT20H SUPT6H SWT1 SYNGR2 TAB3 TAF7 TANK TAX1BP1 TCF15 TDP1 TENT4A TERF1 TERF2IP TESK2 TEX28 TGFBRAP1 THAP11 THUMPD1 TIMMDC1 TLN1 TMED4 TMED5 TMED6 TMEM115 TMEM128 TMEM167B TMEM47 TMEM87A TMOD3 TRAF2 TRPC4AP TUBB2B TUBB4B TUBD1 TXN UBAP1 UBE2J2 UBR1 USP10 UTP14A VAPB VPS11 VPS37C VSIG10 VSTM5 WDHD1 WDR33 WDR38 WDR43 WDR45 XK XRN1 YPEL2 ZBTB5 ZCCHC8 ZNF277 ZNF304 ZNF48 ZNF605

Column: pone.0133587.s002.xlsx-Genes_affected_by_interaction-Gene_Symbol
Genes (392): AARSD1 AASDH ACACA ACBD5 ACBD6 ACP1 ACSL1 ADD3 ADGRG6 ADO AEBP2 AGFG2 AGO4 AK2 ALDH1A1 ALKBH1 AMOT AMOTL2 AMZ2 ANKRD49 ARF5 ARFGAP1 ARHGEF16 ARID4A ARPP19 ASB8 ATG4B ATG5 ATP1B2 ATP6V0A2 ATP6V1F ATRX AZU1 BAHD1 BAIAP2 BARHL2 BFSP1 BICDL1 BICDL2 BMI1 BOD1L1 BPIFA1 BRWD3 BSCL2 BTG1 CACNB1 CALD1 CANX CBFB CCDC18 CCDC77 CCDC85B CCL1 CCPG1 CDC42BPG CDC7 CDCA5 CDK12 CDK2AP2 CEBPD CEP95 CFDP1 CHD8 CHKB CHM CIRSR CKAP4 CLDN3 CLIP1 CLPP CMTM5 CMTM7 CNBP CNOT6 CNOT8 COA7 COL4A1 COMMD4 COMMD7 COP1 CORO6 CSDE1 CSPG5 CSRP1 CTU2 CXCL6 DCAF7 DCP1A DDX21 DENND4C DESI1 DIP2B DLG3 DNAJB12 DNAJB14 DNAJB6 DNAJC13 DPYSL3 DQX1 DVL2 E2F5 EBP ECI1 EDF1 EEF1D EFCAB11 EFR3A EIF1AX EIF2AK1 EIF2B4 EIF3D EIF4B EIF6 ELP3 EME1 ERCC4 ERGIC3 ESRP1 ETF1 EVI5 EXOSC1 FAF1 FAM181B FAM234A FASTKD4 FBXW2 FGD6 FIS1 FRS2 GBF1 GCNA GET3 GGTA1 GIGYF1 GINS2 GMCL1 GNAI1 GNB1 GORASP2 GRHPR GSTCD GSTM1 GTF2F2 GUCA2A HAUS4 HAX1 HDAC1 HDAC6 HIP1 HMG20B HMGCR HMGXB4 ICE1 IDH2 IFT20 IFT46 IL1RN INTS13 IRF7 JSRP1 KIAA0232 KIF3B KLF2 KLHDC3 KLHL28 KRT31 LACTB LAMTOR2 LDOC1 LEPROTL1 LGALS3BP LGMN LHFPL6 LMAN2 LUZP1 LY6G6C MACF1 MAGI1 MANEAL MBD3 MED7 MFN2 MGST2 MIF MKRN1 MON1A MPZL3 MRGPRG MRI1 MRM2 MRPL32 MRPS34 MRPS7 MTA2 MVK NAA11 NAA40 NABP2 NDUFA3 NDUFAF4 NDUFS5 NEK3 NEU1 NFE2 NFYC NHSL3 NICN1 NKAIN1 NKRF NOP14 NSD2 NUP85 NUTF2 OCIAD1 OFD1 OLIG3 OOEP OSBP PANX1 PAOX PAQR5 PAWR PCMT1 PCNA PCOLCE PCP2 PCYT1A PDCD10 PDK2 PEX11G PFKFB4 PGLS PIGN PIGQ PIK3CA PIK3CB PINX1 PLCG1 PLEKHF1 PLEKHF2 PLLP PMM1 PMS1 PNO1 POLR1H POLR3K PPIE PPP1R12C PPP1R15B PPP1R37 PPP3CC PPP3R1 PPP4R3B PPTC7 PRDM4 PRSS12 PSENEN PSMC4 PSME1 PSME4 PSMG1 PTK2 PTPRS PYY RAB1B RABL3 RAD17 RANBP9 RASSF2 RAVER1 RB1CC1 RBFOX2 RBM25 RBM34 RBM39 RBMXL2 RCHY1 RDH13 RETREG2 RHEBL1 RIOK1 RIPOR1 RMND1 RNASEH2A RNF157 RNF40 RNPS1 RPL11 RPL29 RPL8 RPP38 RPS21 RRP1B RSPH1 RSRC1 RWDD2A S100A16 SARDH SBK3 SCN1B SCO2 SENP6 SEPTIN8 SERBP1 SESN2 SF3B5 SFSWAP SGTA SH3BGRL2 SIGMAR1 SLC15A4 SLC25A20 SLC29A2 SLC45A4 SMAD3 SMPD1 SMS SNRPG SNX24 SON SPATS2 SPC24 SPEN SRA1 SRPK2 SRSF7 STAG2 STX16 STX5 SWI5 SWT1 SYNGR2 TAB3 TADA1 TAF1 TBC1D1 TBC1D14 TBC1D20 TBC1D22A TBC1D8B TBCC TECR TESK1 TEX261 TFAM TFB1M TIPRL TKT TM9SF1 TMEM127 TMEM18 TMEM222 TMEM86B TMEM9B TMTC3 TSC1 TSC2 TSPAN17 TUBA1C UACA UBALD2 UBE2D1 UBE2G2 UBE2H UBE3B UNG UQCC1 URI1 USF3 USP21 UVRAG VPS37C VPS4A WDR12 WDR45 WDR54 WDR83OS WLS YES1 ZCCHC4 ZDHHC12 ZFTRAF1 ZMAT2 ZNF24 ZNF277 ZNF335 ZNF407 ZNF655 ZNF689 ZNF692 ZNF777 ZWILCH

Column: pone.0133587.s002.xlsx-DKK1_effects_in_females-Gene_Symbol
Genes (119): ALDH1A1 ANKMY2 ASB8 ATG5 BCL9 BLOC1S3 C1D CCL1 CHMP6 COA7 CSPG5 DCAF7 DESI1 DPYSL3 EFCAB11 EFHD2 ELMOD2 ETFBKMT FAM174A FASTKD2 FBXO8 FCER1G GALNT10 GBF1 GJB4 GMCL1 GNAI1 GNG12 GOLM2 GRHPR GSTCD GSTM1 GUCA2A HDAC6 HMG20B HS3ST5 HYOU1 IFT46 KIAA1549 LACTB LHFPL6 LMAN2 LY6G5B LY6G6C MED20 METTL13 MGST2 MRRF MTIF3 MTMR9 NAA11 NDFIP2 NEU1 NFKBIL1 NHSL3 NIT1 NMB NUBPL NUDT8 OXCT1 PACRGL PANX1 PAQR5 PDK2 PFKFB4 PLAGL1 PLEKHA3 PPIE PPP3CC PYY RAB1B RAB20 RABL3 RAC3 RALGAPA1 RALGAPA2 RAPGEF5 RETREG2 RHEBL1 RPP38 RTN2 RWDD2A SACK1D SAXO1 SCN1B SEC22B SEC24D SENP8 SH3BGRL2 SLC25A20 SLC66A3 SMAD3 STX16 STX5 SWT1 SYNGR2 TAB3 TBC1D14 TDP1 TESK1 TIMMDC1 TMEM167B TMEM18 TMEM222 TMEM47 TMTC3 TSPAN17 TUBB2B UBE2D1 UBR1 USF3 UVRAG WDR54 WLS XK ZBTB5 ZCCHC4 ZNF407 ZNF48

Column: pone.0133587.s002.xlsx-DKK1_effects_in_males-Gene_Symbol
Genes (121): AASDH ACSL1 ACTR10 ACTR1A ALDH1A1 ALKBH1 AMOT ANKRD49 APOBEC3B ATP1B2 B9D1 BAHD1 BAIAP2 BICDL1 BPIFA1 BSCL2 CBFB CCDC85B CDK2AP2 CHKB CHM CLDN3 CMTM5 COMMD4 CRYZL1 CSPG5 CSRP1 DHCR7 EBP EFHD2 EHMT1 EIF2AK1 ESRP1 FAM199X FAM76B FASTKD2 FBXO25 FCHO2 FKBP11 GINS2 GNG12 HAUS4 IFI35 IL1RN INTS13 KIF3B KLC1 LEPROTL1 LRR1 LY6G5B LY6G6C MANEAL MIEF1 MRI1 MRM2 MRPS34 MRRF MSTO1 NAA11 NABP2 NEU1 NICN1 NIT1 NKAIN1 NSD2 OCIAD1 OLIG3 OOEP PAK4 PANX1 PAQR5 PIGN PLAGL1 PLLP PPP1R37 PPP3R1 PRDM4 PRSS12 PSTPIP2 PTAR1 RASL10B RASSF2 RHEBL1 RHOG RIOK1 RMND1 RPP38 RWDD2A SCAPER SCN1B SDS SEC22B SENP8 SGPP1 SLC39A7 SLC9A9 SMAD3 SPATS2 SRA1 SRD5A3 SWI5 TBC1D22A TBC1D8B THAP11 TMED4 TMED5 TMEM167B TMEM47 TMEM9B TMTC3 TSC1 TUBB2B TUBD1 UBALD2 UBE2D1 UQCC1 USF3 VPS37C WLS ZNF277 ZNF605

Column: pone.0133587.s002.xlsx-Genes_regulated_DKK1_both_sexes-Gene_Symbol
Genes (28): ALDH1A1 CSPG5 EFHD2 FASTKD2 GNG12 LY6G5B LY6G6C MRRF NAA11 NEU1 NIT1 PANX1 PAQR5 PLAGL1 RHEBL1 RPP38 RWDD2A SCN1B SEC22B SENP8 SMAD3 TMEM167B TMEM47 TMTC3 TUBB2B UBE2D1 USF3 WLS
